Paper: PMC11231202
Gene lists read by software from the paper's tables and supplementary files (Rummagene). Names were converted to human gene symbols, whatever the organism studied; row order is not kept.

Column: fmicb-15-1428287.nxml-Table_1-Genes_a
Genes (11): CYP27A1, CYP7A1, CYP8B1, FGF19, GPBAR1, IL10, NR0B2, NR1H4, SLC10A2, TFF3, TJP1
